Paper: PMC9328420
Source: Rummagene, which extracts columns of genes from supplementary tables. Genes are given as human symbols even where the study used another organism, and not in the table's order.

Column: DataSheet_8.csv--symbol
Caption: MMP5 as well as MM13 also have a coevolutionary relationship ( Tables S7 , **S8**)  The homolog searched results of MMP1 genes  Click here for additional data file
Genes (119): PAX9 HLF FN1 CHI3L1 EXPH5 CRISP3 GBP6 HOXA1 LOXL2 CXCL5 MFAP2 SCG5 CWH43 ADAMTS12 CTHRC1 INHBA LAMC2 FAM3B PXDN SCARA5 GRHL1 SAMD5 MYOC PMEPA1 PTHLH BNIPL MMP7 MMP1 CXCL13 PLP1 ADAM12 CRNN SFRP4 ISG15 ENO3 SLC27A6 COL4A1 ADH7 MICAL2 CYP2C9 ADAMDEC1 FNDC1 A2ML1 MAL FAP PLAU CLIC3 ALOX12 LDB3 IDO1 EPS8L1 PPP1R3C COL4A6 SH3BGRL2 NMU AIM2 COL4A2 APOC1 POSTN CYP3A5 SLURP1 ENDOU CYP4B1 CLCA4 CCL11 PLA2G7 CHST2 MMP3 COL11A1 KRT13 HMGA2 FAM3D MMP9 PYGM PCDH20 PADI1 COL5A2 PDPN APOE RBP1 MMP12 COL10A1 CTTNBP2 KRT78 KRT76 NTRK3 IFI30 COL5A1 PITX1 CXCL9 FAM107A KRT4 PPL GBP5 DCT CXCL10 CYP3A4 SMIM5 ATP6V0A4 SCN7A ADAMTS2 MYZAP PI15 GYS2 FUT6 RHCG CCNA1 ID4 SIM2 SERPINH1 CHL1 MMP11 MXD1 KRT2 CCL18 GREM2 CXCL11 MMP13 CYSRT1

Column: DataSheet_1.csv--symbol
Caption: limma package with 162 upregulated genes and 118 downregulated genes ( Figure 1C , **Table S1**)  The DEGs in GSE138206 dataset were identified by limma packages  Click here for additional data file
Genes (257): SERPINH1 GPRIN3 COL4A1 TMEM238L SEMA3C CHGB IFI6 EPHX3 XAF1 APOD IGFBP3 IFIT1 NMU MUC15 CGNL1 CRNN SLURP1 PPDPFL TPRG1 GSDME SCIN COX7A1 DLK1 DKK1 RHCG PLA2G7 ID4 SH3BGRL2 CYP3A4 CRISP3 RILP FNDC1 CHL1 CXCL5 PPP1R1A ENO3 CYSRT1 IFIT3 ADAMDEC1 CA3 RBP1 PCDH20 MAB21L4 SERPINB11 TSPAN8 IL13RA2 CYP2C18 IFI30 ALOX12 COL28A1 CXCL8 CLIC3 RMND5B TMPRSS11E PPL SCNN1B ADH7 SULF1 TTC9 PRSS27 ATP6V0A4 GBP6 IFI44L CRYBG2 CCL11 CTHRC1 PMEPA1 ANO1 DCT EPS8L1 CYP2C9 MUCL1 SCN7A GATM KRT13 MMP11 CYP3A5 TIMP1 ADAMTS2 ACKR3 SUSD4 LAMC2 SFTA2 PDPN ECRG4 SMIM5 EXPH5 AIM2 IFIT2 GRHL1 APOE CFAP251 S100A7A KRT78 COL11A1 FMO2 ADAM12 FRAS1 KLK13 CXCL13 RAB6B IDO1 TFPI2 SLC6A14 ADH1B PLAU PPP1R3C CTTNBP2 ADAMTS12 GREM2 LOXL2 LARP6 FN1 APOC1 PLP1 SERPINB13 ADIPOQ SCNN1A THY1 ARL9 TMPRSS11D ZBTB7C HMGA2 PXDN ACP3 PYGM WIF1 MFAP2 GBP5 MMP12 SCG5 SAMD5 FAP KLK12 CHST2 TDO2 CEACAM5 CMPK2 MXD1 COL4A6 MYZAP FAM107A CHI3L1 BMP7 S100P MYOC SERPINE1 CXCL11 MICAL2 IL24 KRTAP3-2 BCL2A1 SUGCT WARS1 CXCL9 ISG15 CLDN7 KRT2 CCL18 NTRK2 MMP3 SFRP4 SLC44A5 CORIN COL10A1 CXCL10 SNX10 MMP13 PRSS2 BNIPL VSIG10L CYP4B1 S100A7 PITX1 CASQ1 KRT76 ILF3 MAL CFD SPINK5 TGM1 RPTN SORCS1 MMP7 OAS2 SLC27A6 PTN CDKN2A AADAC CEACAM1 CYP27C1 COL5A2 PAX9 NTRK3 FAM3B TGM3 ELF3 VPS13B EPSTI1 ABCA8 SIM2 TCEAL2 PI15 CAPN14 TNNC2 CLCA4 FOXA1 MYCN HLF GRHL3 RTP4 COL4A2 TYRP1 SHROOM3 INHBA A2ML1 CWH43 SULT2B1 RSAD2 MMP9 GYS2 SCARA5 ALDH3A1 PGD CLDN10 ENDOU PTHLH GPX3 CLU LDB3 KRT4 CEACAM7 CCNA1 CDH19 FUT6 ALDH1A1 HOXA1 LAMA3 MMP10 MARCHF1 PPP4R4 DAPL1 TNMD SPP1 BHMT2 ADGRE2 ST6GALNAC1 MMP1 TMPRSS11B COL5A1 POSTN MGST1 CCN4 FAM3D TGFBI IFI44 PADI1

Column: DataSheet_7.csv--symbol
Caption: sp._HMT_286 W11667 and MMP5 as well as MM13 also have a coevolutionary relationship ( **Tables S7**)  The homolog searched results of MMP7 genes  Click here for additional data file
Genes (977): PCSK2 P4HA3 CCL26 SERPINA5 ANKFN1 KRT33A ELOVL4 NDNF COL1A2 GSTO2 SLC24A2 CYP26A1 MPIG6B DLG2 MFAP4 HIBCH MTFR2 ECRG4 ATP6V1C2 ASB11 KRT85 CPEB1 CA9 HBA2 CYP2F1 S100A9 SLC28A3 NRAP MRLN AQP3 ADH7 FOXM1 CYP2J2 KLF8 HOXC4 GREM1 CEMIP ADRA1A ART1 MYH7 DHRS1 SCARA5 SFRP4 PLA2G2D CIMAP2 FAM167A MUC4 CXCL6 HSD17B2 CENPI ANGPT4 IGLL5 NCMAP ARTN MMEL1 ENDOU FABP7 LY6D MT1H EPGN IL18 ECM1 NMU SLITRK3 SBSN ERFE CNTNAP2 HSD17B6 PCOLCE2 LMOD2 SELENBP1 EPHX3 BCAN NYAP1 OTOP2 PSAPL1 CFAP20DC ADCYAP1R1 C2 SLC6A11 CASQ1 ORC6 OXTR P2RY2 ELANE SIRPG ADGRB3 DCT HOXA10 CYP24A1 ESYT3 MYLK3 PADI4 AQP7 P3H1 HLA-G PMEPA1 KLK6 ACTA1 ALS2CL LMX1B SCNN1B CNTNAP3 MMP1 ANGPTL1 SGSM1 IFI30 OTOF SERP2 BTNL9 CLCA4 NPL CCNA1 APCDD1L NEK6 GPIHBP1 HMGA2 OCA2 TRMT9B KANK4 CBLN1 GSTA1 CTXN1 FXYD1 PADI3 MAGED4B F10 SH2D2A MAMDC2 LRRC15 FAXDC2 FBXW10B POU2AF1 P3H4 GPR82 MAB21L2 FLG DPF1 LOXL2 IL36A PLAC8 CD80 SERPINB2 CILP ADGRG6 COL5A1 EPHX2 SDR16C5 SLC17A9 MAOB CLCN1 FGFBP1 ENPP5 CXCL13 SMTNL1 GDPD2 KRT76 CARMIL2 DLX4 IGF2BP3 IGFL2 FUT6 COL12A1 BCL2A1 KRT3 MT1G SLC5A1 NICOL1 CD300LG NLRP2 GRIN2D CHL1 HTRA4 LRRTM1 MICAL2 LAPTM5 FADS6 PYCR1 LDB3 OTOP3 SLCO1B3 LHX1 CCL19 NRG2 SLC1A7 CD79A PAX1 C1QTNF7 PRX LRAT EPS8L1 IL1A CAMK2N2 SAA1 ADH1C FARP1 ASTN1 CCNE1 CLSPN SERPINB4 SBSPON CHST1 MYOZ3 BSPRY MYOCD GBP6 NEURL3 MFAP2 FN1 ATP1B2 ETNK2 ANGPTL5 DHRS7C ATP1A2 FBP2 COXFA4L3 MSI1 DCSTAMP MAB21L3 PEBP4 CYP3A4 RAET1E ATP6V0A4 OSR1 KCNAB1 LIPG ADAM33 AIF1L HOXC8 DNASE1L3 CDH20 FBXO40 MSTN SLC16A12 CST2 LRRN4CL MYEOV APOC1 RAB33A CLIC3 OSCAR DDN SCN4A ECHDC3 PLEKHA6 PCARE CNTN2 PITX2 ALDH1L2 SDS CFTR LRRC4 BMP8A ITPKA ANKRD37 MISP CST1 SLC36A2 PLA2G4D PPP1R9A LCN2 DERL3 KRTAP13-1 HOXB2 ABCA10 MSR1 CYP3A5 KLF4 SLITRK2 IBSP CYP4B1 GAL COL5A3 FLG2 PCDH20 RARRES1 BIK NEU4 CYP4F12 LILRB4 RNF225 S100A8 CHI3L1 MYOC FZD2 DMRTA2 SDR9C7 PDE6G AIM2 EMP1 LYZ RUNDC3B HLF COL4A2 IL6 LTF PSCA SDK1 CCR1 IL7R CRABP1 ACP3 RNASE4 MAGEA6 ADH1B ENO3 CRYAB KRT78 DPEP1 MB FSCN1 PRAME PKMYT1 ID4 CEP126 CCL7 NEFL DRC11 LGALS7 RNF112 SLC38A3 MAB21L4 GIPC2 SLC5A12 CD22 GRIK3 FHL1 SFTA2 ADD2 TEDC2 ARHGAP40 CCBE1 SLC12A8 EN2 PLPP4 ASPHD1 PCSK9 NR1H4 PGAM2 KRT4 FCRL5 RNASE2 APOBEC3A PTPRZ1 ADAMTS2 SCN8A RXRG DUOXA1 CSTA PRSS27 PTK6 CELSR3 EVPL KLHL38 SCG5 LYPD3 GREM2 CD207 KRTAP11-1 TMEM238L CPZ SLC15A1 CPAMD8 NPY1R LAMP5 SCIMP GPRIN1 MACC1 NKX3-2 PXDN CCL18 PIK3C2G ART3 LAG3 CTLA4 POSTN MYOM1 ANKRD31 DKK4 FSD1 SALL4 MSC NFE2L3 IL21R SLAMF9 ANXA1 ABRA SIAH3 IGFL1 CD27 KRT40 HOXA9 DUOX1 IRF4 FAM25A L1CAM RAD51AP1 CYP2C9 CRHBP DNAH17 LOX JAKMIP1 COX6A2 MMP13 PRSS3 AADAC LRFN2 SCN4B MLANA PLAAT5 IDO1 CRISP3 GLIS3 HOXC6 SIGLEC15 NRIP3 HAPLN3 GATM PPDPFL RBM20 MMP3 GDF15 ODC1 CHRDL1 KIF18B SIGLEC7 DBNDD1 ADAMTS4 CKMT2 EDN3 PTPN20 CATSPER1 PPL KLHDC8A KCNH2 HMGCS2 COL28A1 AQP4 RUNX1 ADAMTS14 PLEKHG4B HIF3A SLC6A1 RAB42 FAM222A MYZAP PDE1A CAVIN2 DENND2C SIGLEC10 MAL ATP12A KLHL40 CADM2 PI15 CDH22 APBA2 SLITRK5 FETUB FITM1 ALDH3A1 COL6A6 PLAAT2 RNF222 CA4 SCN2A CYP4X1 SH3GL3 SCG2 ACP5 IVL NKX2-8 MAPT CACNG4 GLB1L2 DOCK3 LBP CASP5 BLM CLEC3B FAM25G COL8A1 SERPINB7 CXCR2 SLC22A3 LAMA1 CLDN10 ADHFE1 COBL CHST13 PNCK SLC25A4 RNF224 C8orf48 EXPH5 HMGCLL1 EMILIN1 PHACTR3 GPR39 GABRA4 CDH11 NPW PERM1 DPT KRT31 ACAN HSPB8 CRHR2 MFSD12 ABCA8 EME1 NXPH4 MMP7 ALDH1L1 KERA CSTB DEFB1 ALOX12 PLA2G4B GPR160 MT4 SMIM5 ABLIM3 CCNO EPHB2 GUCY2C LRTM1 KRT2 PI16 PPP1R1A CLDN7 CXCL10 PPP1R3A EN1 CHPF COL5A2 LGI1 PLP1 PLIN4 FOXI2 NEXMIF AGR2 MMP11 COL11A1 LVRN FSD2 FPR3 GFRA3 HBA1 RHBG ATP6V0D2 MEI1 SH2D5 CAND2 FAM107A ASB12 GABRB3 CHST11 HOXA1 FOXP3 SCN2B MYBL2 ERO1A ATP2B2 GRHL1 SLC52A1 AMPD1 MYRIP NRK CNTFR SLC17A7 SLC25A21 PLAUR MORN3 HPN DGKI SCT CSMD2 KLHL6 CIDEC FOSB C14orf180 ACER1 PRR5L IGSF1 ENTREP2 ALOX15 SDCBP2 SFRP5 IL2RA LRRC39 HKDC1 CWH43 SLC51B PALM3 CACNA1B MATN3 CTTNBP2 PIM2 CILP2 INHBA GDF10 SLC6A4 ADORA3 MYH2 SHISA8 OCLN MMP12 GBP5 KCNK7 RAB3B KRT84 ATP13A5 ADAMTS16 PMP2 HJV ASPA GPD1 CFD CLC KRT34 RBFOX1 PIPOX FCER1A PHYHIP GUCA1A GLDN KRT32 HOXC9 HP FCGR3A SALL3 FAM3D FAM180B AOAH SFTPA2 CLDN8 IL4I1 CD180 CLEC4G SIGLEC8 CRNN SACK1E CKM BNIPL SERPINA1 PTGR1 KBTBD13 REN HS3ST2 BDKRB1 CD72 MTHFD1L RGS4 CCDC78 SLC2A4 GPR84 CXCL5 GRB14 AADACL2 MAP1LC3C SLC35F1 KLHL33 PTPN7 NT5C1A ADH4 PCYT1B COL4A6 SLC2A6 FAM86B1 HBB TENT5B LY86 LIFR IL1RN BLK PAX3 RNF39 POU2F2 EREG KRT8 COL10A1 CRTAC1 IGF2BP1 NTS ACKR4 DSG1 LTA HOXB7 COL4A1 MYH6 PLK1 FBN2 MMRN1 ARHGAP20 ATP2A1 DNER NOX4 PLIN1 C2CD4A CYP27B1 SCEL FBP1 SERPINH1 MUC21 CMTM5 DEGS2 CDA DGAT2 CD300LF N4BP3 MMP9 GTSE1 C6orf132 AMZ1 KBTBD12 C1orf210 SLAMF7 SEZ6L2 CALML6 LTB APOE HAS3 MPZ DUSP5 CIMAP3 CCL11 AJAP1 LAMB4 MXD1 CYSRT1 CCL20 LAMC2 MARCKSL1 RASGRF1 MAGEL2 MMP27 SLC16A6 CREB3L1 PLAU ELFN1 FSTL4 CPNE4 MYOT MYADML2 FAM3B SLC6A14 CRCT1 CD164L2 PLN GYS2 CHST2 NTRK3 GPR78 ADGRE2 ITGA11 LAIR1 HK3 CDH19 KLF15 PKHD1L1 KCNH3 SEMA3E HSPB6 SLC39A8 MPZL3 CXCL11 KLHL41 MUC16 HAVCR2 EVA1A CYSLTR1 SLC38A4 ADAM12 KRT222 MYL1 GPR158 GRP HOXD13 SEL1L3 FOLH1 GGT6 FCMR CHST6 PPEF1 PPP1R3C SH3BGRL2 SAA2 FCGR1A DRD4 FNDC5 KIF26B MUCL3 CCR8 BTC ENPP3 CALHM6 SAMD5 CCRL2 NETO2 RERGL COL1A1 S100A14 MGST1 COL3A1 FCRLB LEP ITGB1BP2 CAB39L PDZRN4 PGR KRTAP3-3 KRT33B SLURP1 GPRIN2 CRYM SMCO1 HOXA7 ANK1 FEZF1 HS3ST6 BICDL2 C15orf62 CNFN BCAS4 KLHDC7A ADAMDEC1 CAPN3 C1orf116 CEBPE KREMEN2 PRIMA1 BATF SIM2 LILRB1 CENPA KMO SLAMF8 PPP1R1B MYL11 ASB10 FBXL16 FNDC1 KLHDC7B PLA2G7 GSTM5 SEC14L5 BCAT1 C9orf152 KY NCCRP1 HAL PTGFR BBOX1 KRT36 SH3TC2 BCL2L10 C1QTNF6 SMYD1 NALF2 KRT13 NHLH2 HPGD ADAMTS12 NKX2-3 KRT17 COX7A1 NPPC ANGPTL7 KCNB1 C1QTNF3 ANKS1B ERC2 CPA6 MYPN B3GNT6 SIGLEC12 LMO3 SLC7A4 ENHO OLR1 MYLK4 HOXB4 ESM1 RHCG JCHAIN PTPRN C5orf46 PYGM CTHRC1 KRTAP13-2 TMEM8B GPM6A KLB CAMK2A SLPI HPSE2 CHIT1 PAX9 GCOM1 MGLL CRYBG2 HTRA3 PLEKHN1 PMEL CAV3 CHRNA6 CALB1 RBP1 EDN2 ITGAX HTR7 ABCA13 H3C8 C3orf80 RNF223 GJB2 LAMP3 CPXM1 PTHLH IGF2BP2 A2ML1 KIAA1549L BARX2 MASP1 ENTREP1 PDPN CHRDL2 DYNAP GALNT6 NOS2 CYP4F22 MYOZ1 CLDN17 PDE6A ISG15 FAM110C CNTNAP3B CDC45 CARNS1 PADI1 DUSP9 FAIM2 ASB15 PITX1 MYL2 IQCN LOXL1 ADH1A KRT9 HOPX IL11 ABCB1 CXCL9 FAP RGL3 NIPAL1 GPR37 MSLN SERPINE1 LGI4 CDCA5 MDK PCDH10 KIF14 HAS1 FHAD1 MZB1 PAQR5 ARG1 PGM5 SLC6A12 KRTAP3-1 SCN7A HOXD11 HOXA11 SLC27A6

Column: DataSheet_6.csv--symbol
Caption: MMP1 include Streptococcus infantis ATCC 700779, Streptococcus infantis SPAR10, and Tannerella sp._HMT_286 W11667 ( **Table S6**)  The homolog searched results of MMP13 genes  Click here for additional data file
Genes (1110): CHPF ONECUT2 HPGD GNLY C9orf152 ADAMTS2 PAX9 PACSIN1 ERFE MPZL3 NFE2L3 ADAMTS18 LRRC7 GLDC PTCRA S100A9 ENHO CCER2 OTOA MPZ FAM107A ADAM28 MTFR2 PLP1 CYP4F12 ADGRG6 KRTAP3-1 GRPR CCL11 CHIT1 IL7R BMP8A COL4A2 CXCR2 KCNB1 CYP2J2 SBK2 EME1 POSTN FOXP3 KY LAPTM5 FAM86B2 LCE1F KRT34 CCNO SLC6A1 PGLYRP1 CSMD2 GPR17 H3C2 KRTAP13-1 CYP2C9 HIBCH SALL4 SH2D5 CFAP221 CD300LG NTNG1 DERL3 IRF8 KLHL6 DUSP9 HOXA10 DRC11 C15orf62 IKZF3 CD22 CYSRT1 KLHL33 LHX2 FAIM2 KCNC2 KRT85 QRFPR PERM1 MMP3 LAG3 CLC ERV3-1-ZNF117 HK3 MRLN S100A8 SLC16A6 DHRS2 COBL PYCR1 GPRC5D SLC5A12 LILRB4 GDF15 ETV3L LAMC2 NPBWR1 H1-5 FOXI3 CYP4F22 RASGEF1C PPBP CRYM ARHGEF33 KIAA0408 SCN7A CD8A GZMK SIGLEC10 FBXL16 IL22RA2 KRT32 SLC4A11 SFRP4 PLAAT2 FZD2 PGAM2 DEFB104B ITGA11 RNF112 BLM EVPL SNCB ADH7 AGR2 CR2 EPHB2 HOXA11 CLCA4 MAG PCDHGA8 PTH2R AJAP1 MEI1 CXCL13 SERPINA5 CCDC78 DLX6 KLHL38 GNRHR ORC6 HNF1A PRF1 CTTNBP2 TMEM8B MT1G ERO1A HMGCLL1 EPCAM CRHR2 KRTAP3-3 LHX1 LTF GBP6 PDE4C FABP7 MPIG6B CCDC178 CBLN2 DUSP5 KCNG3 IGFL3 CD3G SLC16A12 DNAJC5B EPGN CD7 LPXN SLC24A5 BEND6 MAGEA6 FAXC CCNE1 CYP27C1 CSTA DHDH MCIDAS PRR5L SIM2 PLAC1 KRT2 SHISA8 GPM6A C3orf80 LMX1A P4HA3 CTLA4 CD180 KCNK7 CALHM6 FCRL3 CA9 RAD51AP1 KRT3 ABCA13 CTXN1 DPF1 IDO1 SAA1 GBX2 MAMDC2 ACP5 GADL1 CPO SBSPON SLC38A3 PI15 CST2 GSTM5 KCNH2 FGF19 PADI4 HAPLN3 ADAM12 LGI1 ENPP3 GAL PMEL RHOH LOXL1 HAVCR2 SCIMP MFAP4 LBX2 CRYBG2 RASGRF1 FABP12 ERC2 SIGLEC7 LAMP3 FBP1 DGAT2 GLIS3 CD226 LRTM1 HAPLN1 GRID2 FCGR3A MGAM FAM3B LRRC15 IFI44 PTGR1 CRHR1 CIBAR2 NRG2 MAPT CXCR3 RBM20 HOXD11 BARX2 LY6H PLAU C1QTNF3 NCMAP ATP6V1B1 OASL IGF2BP3 CASP5 CDC45 LRRC4 CD247 IRX1 MIXL1 GABRR1 IVL HPSE2 A2ML1 MYZAP GABRR2 NDNF GLP2R AKAP5 SAMD12 HMGA2 NPY2R IL36A EPSTI1 CPNE5 PAQR5 KRT33B COL1A1 MICAL2 CDH20 ANGPTL6 GSTO2 PDZD7 COL12A1 GUCA1A KMO FAXDC2 PPP1R3C FETUB SEZ6L2 CENPA RNF224 NMU KRT4 CDH7 MLANA LCK PGR KCNE2 CALB1 CEBPE SH3BGRL2 GLYATL2 CAMK1G DRD4 OTOP3 GRHL1 HOXC10 CHST11 HOXC11 CLIC3 LCTL CHRM4 ABCA4 GLIPR1L2 NOS2 CRACR2A PARP15 DEGS2 ARTN SCUBE3 RNF17 PIH1D2 DRC9 CLDN17 NCCRP1 FBXW10B REDIC1 LYZ CNTN2 CARMIL2 CARD11 DNER CXCL5 MMP12 COL4A1 FAP SCN4B GATA3 ATP6V0A4 NPY1R CNTNAP3 CABYR EN2 CCL5 LRGUK SLITRK3 S100A14 OLR1 CDH22 CDH12 ALLC FUT6 SLC38A4 KRT8 SLAMF1 CD3E C2 MATN3 FAM25C DRAXIN ABCA10 MFAP2 CPA6 ANGPTL5 MSI1 RERGL ECEL1 SBSN KLHL14 GPR84 MUC4 ESM1 SCEL LAMB4 CACNG4 GALNT6 ADAMTS7 HEPACAM2 EMP1 KIF26B TMEM238L APOE HOXA9 PLA2G2D CD5 MGLL HMGCS2 MYH13 C14orf180 ETNK2 FSD2 MMP11 MYOCD MSLN PEX5L LSMEM2 MTHFD1L HAL MRAP2 CHRDL2 PLA2G7 IL1RN LIFR TENT5C KRT40 GCOM1 NPSR1 CD72 SMCO1 DENND2C LTB NCR3 CHRM3 FERMT3 CYP27B1 CCR5 IGFL2 CA14 NOX4 CST1 KCNH3 ANGPTL1 MYLK3 CTHRC1 PHYHIP SLX1B BCAN PLA2G4D DKK4 LILRB1 RNF223 ADAMTS14 RNF222 SACK1E PROM1 CFAP57 APBA2 LHFPL3 CCBE1 NTS HNF4G ABCC5 KRT81 SIRPG PLPP4 ATP6V0D2 CFAP95 CCL7 CD28 SERPINB7 CACNA1I ALOX12 NPPC ITGAL IGF2BP2 DDN ADCYAP1R1 DYNAP DSG1 CCL18 CST4 CELSR3 NKX2-8 N4BP3 LAMP5 BCAT1 OSTN MCM2 B4GALNT4 KLHDC8A SIGLEC15 SCN2B HHLA2 FN1 GABRG3 IQCN CCL26 CHST2 IL18 ATP6V1C2 CLEC2D PYHIN1 KLK4 ID4 KIF1A SLC34A3 CFAP20DC ADAM23 KRT84 LAMA1 DPT C1QTNF7 POU2F2 FOLH1 ATP1B2 PRIMA1 CDH11 ASB4 PITX2 FADS6 RIMS2 LTA KCNJ10 ASB11 LOX ANGPTL7 DUOXA1 SH2D2A MC5R IL2RB PTPRZ1 CLSPN ITK TENT5B CD52 INSC MUC16 LMX1B CAGE1 P2RY11 KLF15 CHST6 ADAMTS16 C11orf87 ANKRD31 SLA2 FASLG KCNAB1 GPR158 OSCAR KRT78 GLDN CAVIN2 BRINP3 C2CD4A PPP1R3A PDPN SMIM45 ENPP5 LBP CYP4B1 MAOB NTRK1 SDCBP2 SLC44A4 SLC2A6 CTXND1 ASB15 CD3D COL1A2 BATF H4C11 ITGAX BTC FNDC1 MAGED4 IGFL1 MAP1LC3C MAGEA2 H2AC12 AQP4 NLRP7 HTR3B RAET1E RUNDC3B HOXB13 SCN8A EOMES CALML6 CCL13 GRIK3 MAB21L4 COL3A1 ASPRV1 HLA-G NKX2-3 P3H1 CCL16 MZB1 MMP9 MORN3 KRT31 HFM1 MSTN SH3TC2 HAPLN2 H2BC17 NRK LRFN2 JAKMIP1 C1orf210 NCKAP1L P3H4 FAM222A PCSK9 FOXB1 ADAMTS20 GDF6 GRB14 HTR7 PAEP NEK6 GPIHBP1 KLHDC7B COL5A1 NODAL SLC13A5 JAK3 ARG1 IL21R NTMT2 GZMB IL27 FSD1 CYP3A5 RHCG MMP27 SLCO1B3 RTP4 RDH12 PLCXD3 KRT86 IL40 ARSF KRT74 H2AC7 FAM25G EXPH5 CD207 PSCA OCLN NEURL3 KIR2DL4 SIAH3 COX6B2 MEP1A BATF2 FAM3D ATP2A1 MAGEL2 SLC2A4 SMCP GPRIN1 CRNN TSBP1 BCAS4 CNTN5 PRCD HOPX COL5A3 CFTR HAS3 EPYC ANKRD63 PCDH20 SLC52A1 CHI3L1 OBP2A IGF2BP1 APOC1 MAGED4B SLC25A48 CAMK2N2 HBA1 PCDHA4 GAD1 CSTB MAL ECM1 CXCR6 RNF39 DUOX1 FCRL2 GRP HOXA7 SLC27A6 ELFN1 ACP3 MT3 KRT20 ADA2 COL10A1 LAIR1 SLC39A8 INHBA SERTM1 KIF4A CALCB SEC14L5 HTRA4 PMEPA1 PROK2 IFNG COL8A1 HBB HSD17B6 SLAMF7 BNIPL PPP1R9A GPR18 SLC17A7 NR2E1 RUFY4 ADCY10 ADGRE1 MSR1 SDS E2F1 GDF10 SLC28A3 ABRA EVA1A MT1H NR1H4 CACNB4 SLC6A8 H2BC9 CXCL11 GLIPR1L1 ASPHD1 RNF225 LHX5 HOXC4 IGLL5 REN HOXB5 FCGR1A SAMD5 H4C4 ADAMTS19 CRYGN HESX1 CPZ LRRTM1 MISP DNAH17 RAB3B CTSL SLC35D3 CPNE4 LAT DNAH2 JCHAIN GREM2 SLC29A3 SLC25A4 CREB3L1 NRIP3 CWH43 CD2 SIT1 SLC25A21 C5orf46 SLC15A1 GABRP H2AC21 CXCL10 PNCK IFI6 FOXE1 RAB42 MMP13 ENPP6 PKMYT1 IL2RG ITGA4 IL4I1 PIM2 ADAM33 PLEKHN1 RAI14 COL4A6 MYRIP CYP2F1 GJB7 DCT HP GP6 GJB1 PDE6G C4B SLC12A8 CNR2 CNTFR C1orf116 CRHBP IGL CLDN18 IL2RA GPR160 PRSS33 PTPN7 CHL1 FCRL5 CHRNA10 NT5C1A PVRIG HOXC6 MFSD6L BLK BANK1 GUCY2C EMILIN1 SLC7A4 C4BPB SLC24A2 CREG2 NEFL CDCA5 KRT222 CYP1A2 HAMP CTSD H3C13 SERPINH1 EDN3 DBNDD1 FARP1 AOAH CRCT1 KREMEN2 BCL2L14 CD80 KCNB2 NR0B1 ISG15 FHAD1 FAM86B1 GPRIN2 CD164L2 PLEKHG4B KANK4 AIM2 ADAMDEC1 GABRA4 RNF182 GPR82 LIPG PLK1 FLG2 NEXMIF SLC51B PTK6 CD8B OTOF FCER1A GPR78 HOXB4 MASP1 RHBG CCR8 HLF COL4A5 SCG5 PPEF1 CDH10 KLF8 CALML5 ESYT3 CXCL6 DPEP1 LAIR2 KIF18B RBP1 ENDOU CD8B2 GTSE1 P2RY2 MT4 CEP126 CDC6 KRT13 KRT76 LOC102724971 SLC6A20 CD6 CNGB1 HCN1 SFTPB TEDC2 IGSF1 RAB33A BIK OTOP1 PCDH10 CAPN3 KRT9 ATP13A5 GBP5 PADI1 SERPINB2 IL12RB1 EPS8L1 C4A GSTA2 ACOXL AQP3 RBP7 PTPRCAP NPAS1 MYBL2 OAS2 ADAMTS12 BBOX1 BRINP1 PYGM RARRES1 HERC5 KERA GPR174 CMTM5 SCG2 NPL RUNDC3A MSC NTRK3 SERPINA12 IFI30 DNAJC22 ERCC6L NETO1 PKD2L1 AIF1L LEMD1 LRRN4 SCN2A F10 HTRA3 HBA2 DLG2 RGS4 LOXL2 CCRL2 EN1 HKDC1 OXTR MMP7 NALF2 SAA2 CILP2 ART1 P2RY6 PCYT1B NPW CCDC160 PPL KIF14 SEL1L3 DLGAP2 GDPD2 COL26A1 MYEOV SLAMF9 DCSTAMP PTHLH KIRREL2 LGALS9 BICDL2 SDSL C1QTNF6 CCR1 OTOP2 ALKAL2 GREM1 LILRA4 FSCN1 PTPRN FPR3 HOXB7 SLCO1A2 IL12RB2 ERMN PF4 ADD2 NEUROD2 C8orf48 PRSS3 GPR39 IGF2 RNASE2 ENTREP2 IBSP COL11A1 NHLH2 ACER1 FYB2 ART3 MSGN1 PIPOX FCRL1 LRAT ERVFRD-1 FAM25A MMP1 COL22A1 HOXB9 ANXA1 POU2AF1 COL5A2 HOXC8 SLURP1 ALS2CL ASTN1 ALOX15 HOXA1 ITGAD SASH3 FOXD4 MRGPRE CIMAP2 RAB39A PGBD5 EPHX2 PXDN SLITRK5 BTNL8 MDK SERPINA9 RGS7 NICOL1 MXD1 SLC7A14 NXPH4 ADGRG5 CD300LF IL1A APCDD1L SLC6A12 MAB21L3 ANKRD37 FOXM1 MYLK4 BHLHA15 CRISP3 PITX1 GABRA2 FST SIGLEC12 AMZ1 RIMS1 SIGLEC8 CNFN FCMR FBP2 PPARGC1A LRRC14B SCARA5 FAM167A ANKRD61 HOXA5 HSD17B13 ITPKA NETO2 PIK3AP1 CAB39L CPXM1 MARCKSL1 GRIN2D CMPK2 KIAA1549L CENPI SLC17A9 CHST13 PPP1R14D PAX1 HOXC9 CHRNA2 CPNE7 SMIM5 MUC21 FNDC5 SALL3 GSTA1 GABRB3 DCANP1 KCNJ6 DGKI SLITRK2 CEMIP HIF3A PDE6A GYS2 MYO1G CYP3A4 HOXD13 MATN4 ANKFN1 KRT36 DMRTA2 IL11 C2orf66 CLEC3B CCKBR NLRC3 SDK1 C5orf58 ALDH1L2 PLA2G4B HAP1 PPP1R36 KRTAP13-2 LGR6 SLAMF8 SALL1 SLPI FLG GABRG2 NKAIN3

Column: fcimb-12-931011.nxml--Gene_name
Caption: with e-value < 10−3 against the microbiome genome search for the homologous proteins ( **Table 1**)  The homologous proteins searched of seven DEGsCRISP3CYP3A4MMP1MMP7MMP13CXCL13CRNN
Genes (7): CXCL13 MMP1 CYP3A4 MMP13 MMP7 CRISP3 CRNN
